Paper: PMC8138175
Gene lists read by software from the paper's tables and supplementary files (Rummagene). Names were converted to human gene symbols, whatever the organism studied; row order is not kept.

Column: fphar-12-692574.nxml--Target
Caption: according to E3 ligase and summarize the PROTAC degradation strategies for different target proteins (**Table 1**)  Representative small-molecule PROTACs under developmentCRBNVHL—MDM2cIAP1AhR
Genes (11): ABL1 AR BCL2 BRD4 BTK CDK6 CYP1B1 MAP2K7 MCL1 STAT3 VHL
